Gene lists read by software from the paper's tables and supplementary files (Rummagene). Names were converted to human gene symbols, whatever the organism studied; row order is not kept.

Genes (5): APRT, CCL2, E2F1, IL6, PDK4
Column: pone.0019724.s003.doc-0-Gene
Caption: sequences of the forward and reverse primers used for amplification are shown in Supplementary **Table S1**  Primers used for the RT-PCR reactions.(DOC)  Click here for additional data file

Paper: PMC3100304
